Source: Rummagene, which extracts columns of genes from supplementary tables. Genes are given as human symbols even where the study used another organism, and not in the table's order.

Genes (5): CD19, CD33, CD38, CD7, FLT3
Column: cancers-16-02615.nxml-Table_1-CART_Target_Antigen

Paper: PMC11311077
